Paper: PMC11140985
Gene lists read by software from the paper's tables and supplementary files (Rummagene). Names were converted to human gene symbols, whatever the organism studied; row order is not kept.

Column: 12951_2024_2556_MOESM1_ESM.docx-1-Gene
Genes (5): GAPDH, MMP13, TP53, LCN2, CDKN1A
